Paper: PMC11291920
Source: Rummagene, which extracts columns of genes from supplementary tables. Genes are given as human symbols even where the study used another organism, and not in the table's order.

Column: 41598_2024_68395_MOESM9_ESM.docx-0-Peptide_Protein_Target
Genes (6): ACR, ALDOA, CKB, ENO3, FH, LDHA

Column: 41598_2024_68395_MOESM11_ESM.xlsx-DAPs_CryoMeOH_vs_Fresh-Unnamed_4
Genes (154): ADH5, AHCY, AK7, AK8, ALDH6A1, AMPD2, ARMC3, ARMH1, ASNS, ASS1, ATIC, ATP1B3, ATP5F1B, ATP5F1E, ATP5PB, BBS4, BBS5, BBS7, BBS9, BDH1, BLMH, CAPZA2, CCDC171, CCDC28B, CFAP100, CFAP157, CFAP184, CFAP20, CFAP221, CFAP43, CFAP52, CFAP70, CFL2, CIMAP2, CNDP2, COX5A, COX6C, CRAT, DBI, DHFR, DNAH10, DNAH11, DNAH12, DNAH17, DNAH3, DNAH6, DNAH7, DNAI2, DNAI3, DYNC2H1, EFCAB5, EFHB, ENO1, ENO3, ERICH3, FBP1, FLOT1, FSCN1, GAPDHS, GFUS, GLRX, GNAQ, GPD1, GPD2, GPI, GSS, GSTA3, GSTM3, H2AZ1, H2BC26, HINT1, HSPA4L, IMMT, INPP5F, IQCK, KCNAB2, KIFC3, KPNB1, LDHA, LRRC8C, LTA4H, MAPRE1, MNS1, MTAP, NARS1, NDRG1, NDUFB4, NDUFS3, NME5, NNT, NPEPPS, NT5C3A, NUDC, NUDT2, NUP160, NUP210, ODAD2, ODF2, PACRG, PDE7A, PDIA3, PGK1, PGM1, PHKA1, PKM, PPA2, PPCS, PPIL3, PPP2R5A, PRDX6, PSMA5, PSMC3, PSMC6, PSMD1, PSMD14, PSMD4, PSMD8, PSMF1, PTGR1, RALA, RANGAP1, RAP2C, RNPEP, ROPN1L, RPIA, RSPH10B, SDHA, SDHD, SEC22B, SEPTIN5, SLC25A20, SLC25A3, SLC44A2, SPACA9, SPAG6, SPATA4, SPATA6, SPATC1L, SPMIP10, STKLD1, SYCP1, TCP1, TKTL2, TPI1, TPM3, TTC8, TUBB4B, UBB, UQCRC2, VCP, VDAC1, VIM, WDR93, ZMPSTE24

Column: 41598_2024_68395_MOESM11_ESM.xlsx-DAPs_CryoDMSO_vs_Fresh-Unnamed_4
Genes (43): ADH5, AHCY, AK7, ARSA, ASS1, CCT5, CD276, DBI, DNAH11, DNAH17, DNAH3, ECI2, ENO3, ERLIN1, FSCN1, GPI, H2AZ1, LRRC37A, LRRC71, LTA4H, MDH2, MTAP, NDRG1, NDUFB4, NDUFS3, NPEPPS, NUP85, PDE1A, PGK1, PGM1, PPCS, PPP2R5A, PRDX6, PSMA1, RANGAP1, RAP2C, SDHA, SPATA6, SPATC1L, UQCRC2, VCP, VPS26A, ZMPSTE24

Column: 41598_2024_68395_MOESM12_ESM.xlsx-Plemniki_Dige_Z_PEPTYDAMI-Gene_ID
Genes (14): AGL, ASPM, BBS7, CFAP58, EFHC2, IMMT, LDHA, ME2, NPEPPS, OGDHL, PKM, PYGM, TKTL2, VCP

Column: 41598_2024_68395_MOESM12_ESM.xlsx-Supplementary_Table_S4-Unnamed_7
Genes (110): ACTB, ACTRT3, AGL, AHCY, AK1, ALDOA, ARSA, ASPM, ASRGL1, ATP5F1A, ATP5F1B, ATP5PD, BBS5, BBS7, CABYR, CAPZA2, CAPZB, CCT3, CCT7, CFAP161, CFAP276, CFL2, CIMIP2A, CKB, CKMT1A, COX5A, DLD, DNAI2, DNAL1, DYNLL2, DYNLRB2, ECH1, ECHS1, EFHC1, ENO3, FH, FLOT1, FSCN1, GAPDHS, GDI2, GPD1, GPD2, GPI, GSTA3, GSTO1, HADH, HSPA8, HSPD1, HSPE1, IDH1, IDH2, IMMT, KLKB1, LDHA, LRRC23, MDH2, MNS1, NAMPT, NDUFS1, NECAB1, NME5, NME7, NME8, NPEPPS, NSFL1C, ODAD4, OGDH, P4HB, PDHB, PFKP, PFN3, PGAM1, PGAM2, PGK1, PGM1, PKM, PPA2, PRKAR1A, PRKAR2B, PYGL, PYGM, ROPN1, RSPH1, RSPH14, RSPH4A, RSPH9, SAXO2, SEPTIN11, SEPTIN9, SOD1, SOD2, SPACA9, SPATC1L, SUCLA2, TEKT2, TEKT3, TEKT4, TKTL2, TPI1, TUBA3E, TUBB4B, UBA52, UCHL1, UQCRC1, VCP, VDAC1, VDAC2, YWHAB, YWHAE, YWHAQ

Column: 41598_2024_68395_MOESM13_ESM.xlsx-DAPs_CryoMeOH_vs_Fresh-Unnamed_2
Genes (204): AASS, ACACA, ACLY, ACO1, ACTB, ACTN1, ACTN4, ADH5, AGL, AHCY, AIFM3, AKR1B1, ALAD, ALDH9A1, ALDOA, AMPD2, AP2B1, APEH, ARF4, ARHGDIB, ARL6, ASL, ASNS, ASS1, ATIC, ATL3, ATP6V1A, ATP6V1B2, ATP6V1H, BDH1, BLMH, CABYR, CALM1, CALR, CAND1, CAPZA2, CCT2, CCT3, CCT4, CCT5, CCT7, CKB, CKMT1A, CLIC1, CLTC, CNDP2, CNP, COLEC12, CRYL1, CSE1L, CSNK2A3, CUTA, CYCS, DDAH1, DDI1, DLD, DNPEP, DPP3, DPYSL2, ENO1, ENO2, ENO3, ESD, FBP1, FH, FSCN1, GADL1, GALM, GAPDHS, GARS1, GART, GATD3, GCLC, GCLM, GFUS, GLO1, GLOD4, GPD1, GPI, GSTA3, GSTM3, GSTO1, GSTP1, HINT1, HSPA13, HSPA5, HSPB1, HSPD1, IDE, IDH2, IQGAP1, KPNB1, L3HYPDH, LDHA, LRRC23, LTA4H, MDH1, ME1, MPI, MSN, MTAP, NAMPT, NARS1, NDRG1, NEDD8, NIT2, NME2, NPEPL1, NPEPPS, NSFL1C, NT5C2, NT5C3A, NUP205, NUTF2, ODAD2, ODR4, OGDH, OTUB1, PAICS, PCMT1, PDE1A, PDE7A, PDIA3, PEBP1, PEPD, PFKFB1, PGAM1, PGAM2, PGK1, PGLS, PGM1, PGM2, PHGDH, PLCD1, PPA2, PPIL3, PPP1CA, PPP2R5A, PPP3CC, PRDX1, PRDX4, PREP, PRKAR1A, PRKAR2A, PSMA1, PSMA3, PSMA4, PSMA5, PSMA7, PSMB1, PSMB3, PSMB4, PSMB5, PSMB6, PSMB7, PSMD1, PSMD13, PSMD14, PSMD2, PSMD3, PSMD4, PSMD6, PSMD7, PSMD8, PSMF1, PTGR1, PYGL, RAB2A, RAN, RANBP3, RBKS, REEP5, RENBP, RNPEP, ROPN1, RPIA, RSPH1, SARS2, SHMT2, SKP1, SOD1, SOD2, TBCB, TCP1, THAP4, THOP1, TKTL2, TPI1, TPT1, TSN, TXNL1, TXNRD3, UBA1, UBR4, UCHL1, USP5, VAMP8, VCP, VPS35, WDR1, XPNPEP1, XPO1, YWHAB, YWHAE

Column: 41598_2024_68395_MOESM13_ESM.xlsx-DAPs_CryoDMSO_vs_Fresh-Unnamed_2
Genes (231): AASS, ACACA, ACLY, ACO1, ACR, ACRBP, ACTB, ACTN1, ACTN4, ACTRT3, ADH5, AGL, AHCY, AIFM3, AKR1B1, ALAD, ALDH9A1, ALDOA, AMPD2, AP2B1, APEH, ARF4, ARL6, ARSA, ARSB, ASL, ASNS, ASS1, ATIC, ATL3, ATP6V1A, ATP6V1B2, ATP6V1H, BBS1, BBS7, BDH1, BLMH, BTNL2, CABYR, CALM1, CALR, CAMK4, CAND1, CAPZA2, CCT2, CCT3, CCT4, CCT5, CCT7, CKB, CKMT1A, CLIC1, CLTC, CNDP2, CNP, COLEC12, CRYL1, CSE1L, CSNK2A3, CUTA, CYCS, DDAH1, DDI1, DLD, DNPEP, DPP3, DPYSL2, EEF1G, ENO1, ENO2, ENO3, ESD, FBN1, FBP1, FH, FSCN1, GADL1, GALM, GAPDHS, GARS1, GART, GATD3, GCLC, GCLM, GFUS, GLO1, GLOD4, GPD1, GPI, GSTA3, GSTM3, GSTO1, GSTP1, HINT1, HSPA13, HSPA5, HSPB1, HSPD1, IDE, IDH2, IFT25, IQGAP1, KIFC3, KPNB1, L3HYPDH, LDHA, LRRC23, LRRC37A, LTA4H, MDH1, ME1, MPI, MSN, MTAP, MTHFD1, NAMPT, NARS1, NDRG1, NEDD8, NEU1, NHLRC3, NIT2, NME2, NME9, NPEPL1, NPEPPS, NSFL1C, NT5C2, NT5C3A, NUP155, NUP205, NUTF2, ODAD2, ODR4, OGDH, OTUB1, PAICS, PCMT1, PDE1A, PDE7A, PDIA3, PEBP1, PEPD, PFKFB1, PFN3, PGAM1, PGAM2, PGK1, PGLS, PGM1, PGM2, PHGDH, PHKA1, PLAA, PLCD1, PPA2, PPIL3, PPP1CA, PPP2R5A, PPP3CC, PRCP, PRDX1, PRDX4, PREP, PRKACA, PRKAR1A, PRKAR2A, PRSS55, PSMA1, PSMA3, PSMA4, PSMA5, PSMA6, PSMA7, PSMB1, PSMB3, PSMB4, PSMB5, PSMB6, PSMB7, PSMD1, PSMD13, PSMD14, PSMD2, PSMD3, PSMD4, PSMD6, PSMD7, PSMD8, PSMF1, PTGR1, PYGL, RAB2A, RAN, RANBP3, RBKS, REEP5, RENBP, RNPEP, ROPN1, RPIA, RSPH1, SARS2, SEPTIN5, SHMT2, SKP1, SOD1, SOD2, TBCB, TCP1, THAP4, THOP1, TKTL2, TPI1, TPT1, TSN, TTC8, TXNL1, TXNRD3, UBA1, UBR4, UCHL1, USP5, VAMP8, VCP, VPS35, XPNPEP1, XPO1, YWHAB, YWHAE, ZP2

Column: 41598_2024_68395_MOESM13_ESM.xlsx-DAPs_CryoDMSO_vs_CryoMeOH-Unnamed_5
Genes (11): ACR, ECHS1, IARS2, LONP1, NFU1, PC, PCCA, PDHB, SF3B1, SKP1, SUCLG1

Column: 41598_2024_68395_MOESM14_ESM.xlsx-Arkusz1-Unnamed_7
Genes (61): ACTB, ACTRT3, ADH5, AGL, AHCY, ALB, ALDOA, APOA1, ARSA, CCT5, CCT6A, CFL2, CKB, CKMT1A, CNDP1, ENO3, FH, FSCN1, FTH1, GAPDHS, GPD1, GPI, GSTA3, GSTM3, GSTO1, GSTP1, HSPA8, HSPB1, HSPE1, IGH, KLKB1, LDHA, MDH1, NAMPT, NME2, NPEPPS, PFN3, PGAM1, PGAM2, PGK1, PGM1, PKM, PPA2, PRKACB, PSMC6, PSMD11, PYGL, PYGM, RAN, SERPINC1, SOD1, TF, TKTL2, TPI1, TUBA3E, UBA52, UCHL1, VCP, YWHAB, YWHAE, YWHAQ
